Paper: PMC9575665
Gene lists read by software from the paper's tables and supplementary files (Rummagene). Names were converted to human gene symbols, whatever the organism studied; row order is not kept.

Column: rbac074_supplementary_data.docx-0-Supplementary_Table_1_The_primer_sequences_for_RT-qPCR
Caption: anti-Mouse IgG (H + L) Secondary Antibody, HRP (32460) from ThermoFisher (USA). All primers (**Supplementary Table S1**)  Click here for additional data file
Genes (6): MMP2 TIMP3 TIMP2 MMP9 GAPDH MMP3
